Paper: PMC10551149
Source: Rummagene, which extracts columns of genes from supplementary tables. Genes are given as human symbols even where the study used another organism, and not in the table's order.

Column: fimmu-14-1178794.nxml--Gene_name
Caption: ROX (Servicebio). The primer sequence of genes used in our study is listed in **Table 2**  Primer sequences of DBT, LIPT1, GLS, PDHB, FDX1, DLAT and PDHA1DBTLIPT1GLSPDHBFDX1DLATPDHA1
Genes (7): DBT DLAT FDX1 GLS LIPT1 PDHA1 PDHB
